Paper: PMC7105463
Gene lists read by software from the paper's tables and supplementary files (Rummagene). Names were converted to human gene symbols, whatever the organism studied; row order is not kept.

Column: 41467_2020_15326_MOESM6_ESM.xlsx-Figure_1A-Unnamed_0; 41467_2020_15326_MOESM6_ESM.xlsx-Figure_1B-Unnamed_0; 41467_2020_15326_MOESM2_ESM.xlsx-CD_screening_in_Fig_1A-SUPPLEMENTARY_DATA_1_Summary_of_results_for_the_surface_protein_screen_related_to_Figures_1A_and_1B; 41467_2020_15326_MOESM2_ESM.xlsx-CD_screening_in_Fig_1B-Unnamed_0
Caption: Supplementary Data 1
Genes (169): ABCB1 ABCG2 ALCAM ANPEP B3GAT1 BSG C5AR1 CCR3 CCR5 CCR6 CCR7 CD109 CD14 CD151 CD163 CD164 CD177 CD180 CD19 CD2 CD200 CD209 CD22 CD226 CD24 CD244 CD27 CD274 CD28 CD33 CD34 CD36 CD37 CD38 CD4 CD40 CD40LG CD44 CD46 CD47 CD48 CD5 CD53 CD55 CD58 CD59 CD6 CD63 CD69 CD7 CD70 CD72 CD74 CD80 CD81 CD83 CD84 CD86 CD9 CD93 CD99 CDH5 CEACAM8 CR1 CR2 CSF2RA CSF3R CTLA4 CXCR1 CXCR3 CXCR4 DPP4 ENTPD1 F11R F3 FAS FASLG FCAR FCER2 FCGR1A FLT3 FUT4 GP9 GYPA ICAM1 ICAM2 ICAM3 ICOS ICOSLG IFNGR1 IGF1R IL10RA IL12RB1 IL1R2 IL2RB IL2RG IL3RA IL4R IL6R IL6ST IL7R INSR ITGA1 ITGA5 ITGA6 ITGAE ITGB1 ITGB2 ITGB3 ITGB4 KDR KIR2DS1 KIR3DL1 KIT KLRB1 KLRD1 KLRK1 L1CAM LAIR1 LAMP1 LAMP2 LIFR LILRA5 LRP1 LY9 MCAM MME MRC1 MUC1 NCAM1 NCR1 NCR2 NCR3 NECTIN2 NGFR NRP1 NT5E PDCD1 PDCD1LG2 PECAM1 PLAUR PSG1 PTGDR2 PTPRC SDC1 SELE SELL SELP SELPLG SEMA4D SEMA7A SIGLEC7 SIRPB1 SLAMF1 SPN TFRC THBD THY1 TLR2 TNFRSF13B TNFRSF13C TNFRSF1A TNFRSF1B TNFRSF4 TNFRSF8 TNFRSF9 TNFSF8 TSPAN7 VCAM1

Column: 41467_2020_15326_MOESM6_ESM.xlsx-Figure_6D-Target_Name; 41467_2020_15326_MOESM6_ESM.xlsx-Supplementary_Figure_5D-Target_Name
Genes (5): BEST1 GAPDH MITF PMEL RPE65

Column: 41467_2020_15326_MOESM6_ESM.xlsx-Supplementary_Figure_1_E-Target_Name
Genes (13): BEST1 GAPDH MAP2 MITF NANOG PAX6 PDGFRB PMEL POU5F1 RPE65 SOX9 TUBB3 TYR

Column: 41467_2020_15326_MOESM6_ESM.xlsx-Supplementary_Figure_5D-Well
Genes (16): ATP5PF CD80 DIO2 DIO3 ENPP3 F10 F11 F12 F2 F3 F5 F7 F8 F9 NDUFA2 PLEKHM1
